Paper: PMC11706058
Gene lists read by software from the paper's tables and supplementary files (Rummagene). Names were converted to human gene symbols, whatever the organism studied; row order is not kept.

Column: 13046_2024_3266_MOESM2_ESM.docx-1-Gene
Genes (10): ACTA2, COL1A1, DLL1, DLL4, FN1, HES1, HES5, JAG2, NOTCH1, POSTN
